Paper: PMC9849344
Source: Rummagene, which extracts columns of genes from supplementary tables. Genes are given as human symbols even where the study used another organism, and not in the table's order.

Column: 42003_2022_4400_MOESM5_ESM.xlsx-a_phospho_ID-Gene
Caption: Uniquely in the red pulp of human spleen CD8a lines these sinuses, termed littoral cells**3**  Supplementary Data 3
Genes (468): AAAS, AAK1, ABI1, ABLIM2, ACIN1, ACKR3, ACLY, ACSS2, ACTB, ADD1, ADGRE5, ADGRL2, ADNP, AFAP1L2, AGAP2, AHNAK, AIF1, AKAP11, AKAP12, AMPD2, ANKS1A, ANP32D, AP2M1, AP3B1, APBB1IP, APOBR, ARAP3, ARHGAP1, ARHGAP15, ARHGAP17, ARHGAP24, ARHGAP25, ARHGEF18, ARHGEF2, ARHGEF26, ARHGEF6, ARID1A, ARL6IP4, ASAP1, ASH2L, BAD, BCLAF1, BIN1, BIN2, C5AR1, CAMK2D, CAMK2G, CANX, CARHSP1, CAV1, CAVIN1, CAVIN2, CBX3, CCDC86, CCM2, CCNY, CDC42EP1, CDC42EP4, CDK11B, CDK12, CDK7, CDKN2AIP, CHCHD3, CHD4, CHMP2B, CLTC, CNN3, CNOT12, CSNK1D, CSRP1, CTNNA1, CTNNB1, CTNND1, CTPS1, CTTN, CTTNBP2NL, CXCR5, CYBA, DAAM2, DAG1, DAPK2, DBN1, DBNL, DCAF1, DDX17, DDX23, DDX42, DDX5, DDX54, DENND4C, DKC1, DMD, DMTN, DOCK10, DOCK2, DOCK9, DOK3, DPF2, DPYSL3, DYRK1A, EBAG9, EEF1D, EHD2, EIF2B5, EIF3CL, EIF4B, EIF4ENIF1, EIF4G1, EIF5, EIF5B, EML3, ENSA, EPB41, EPB41L2, EPB41L3, EPN1, EPPK1, EPRS1, EPS15, ESYT1, ESYT2, EVL, EXOSC9, F11R, FAM169A, FCER1G, FCHO2, FGA, FIP1L1, FKBP15, FLNA, FLNB, FMNL1, FNBP1, FRMD8, FTH1, G3BP1, GAPDH, GFPT1, GIT2, GLCCI1, GP1BA, GP1BB, GPSM3, GRK5, GSK3A, GTF2I, H1-4, H3C1, H4C1, HACD3, HDAC7, HDGF, HMGA1, HMGN1, HMGN3, HMGN4, HNRNPA0, HNRNPA2B1, HNRNPA3, HNRNPC, HNRNPD, HNRNPK, HNRNPU, HNRNPUL2, HOMER3, HSP90AA1, HSP90AB1, HSPB1, HSPH1, HTATSF1, HUWE1, IFI16, IL16, IQGAP2, IQSEC1, ITPR1, ITPRID2, IWS1, JPT1, KANK2, KANK3, KCTD12, KIF1B, KIF2B, KLC4, KRI1, KRT8, LARP7, LASP1, LBH, LBR, LCP1, LEO1, LILRB5, LIMA1, LIMCH1, LIMD1, LMNA, LMNB1, LRCH1, LSM14A, LSP1, LTB4R, LYN, LYST, MACF1, MAP1S, MAP2K2, MAP2K3, MAP3K7, MAP3K8, MAP4, MARCKS, MARCKSL1, MATR3, MCM2, MEF2C, MINDY1, MS4A1, MSN, MTFR1L, MTMR12, MTOR, MVP, MYH11, MYH9, MYL12B, MYLK, MYO1F, MYO9B, NACA, NADK, NAGK, NDRG1, NDRG2, NES, NEXN, NFATC2, NOLC1, NONO, NOP56, NOP58, NPM1, NR3C2, NRDC, NSFL1C, NUCKS1, NUCLEOLIN, NUMA1, OSBP, OSTF1, PAK2, PALLD, PALM2AKAP2, PARVB, PBDC1, PCBP1, PCNP, PCYT1A, PDAP1, PDCD4, PDHA1, PDLIM2, PDLIM4, PDLIM7, PDPK1, PDS5B, PEA15, PEBP1, PFDN4, PFKFB2, PGM1, PGM2, PGM5, PGRMC2, PHF2, PIEZO1, PITPNM3, PKN1, PLEKHA2, PLEKHF2, PLEKHO2, PLPBP, PLXNC1, PML, PNISR, PNN, PPBP, PPFIBP1, PPIG, PPP1R12A, PPP1R14A, PPP1R18, PPP1R3D, PPP2R5D, PRAM1, PRKAA1, PRKAB1, PRKACA, PRKAR1A, PRKAR2A, PRKCA, PRKCB, PRKCD, PRKCH, PRKRA, PRP4K, PRPSAP2, PTGES3, PTK2B, PTPN1, PTPN12, PTPRC, PTPRCAP, PUM2, PURA, PUS1, PXN, QSOX2, RAB7A, RABGEF1, RALGPS2, RALY, RASAL3, RASIP1, RASSF2, RAVER1, RBBP6, RBM10, RBM14, RBM15, RBM39, RBM5, RBMXL1, RCSD1, RELCH, REPS1, RERE, RGS14, RGS19, RIPOR2, RMDN3, RNF20, ROCK1, ROCK2, RPL19, RPLP0, RPLP2, RPS27, RPS3, RSF1, RSL1D1, RSRC2, RTN1, RTN4, SAFB, SAMHD1, SAMSN1, SARNP, SCAMP2, SEC22B, SEPTIN2, SEPTIN4, SF3A1, SGPP1, SH3BP4, SH3GL1, SH3KBP1, SHANK3, SIPA1L1, SKIC2, SLC2A1, SLC9A1, SLK, SLTM, SMARCC2, SMTN, SNTB2, SNX2, SON, SORBS2, SP100, SPN, SPTAN1, SPTB, SPTBN1, SRRM1, SRRM2, SRRT, SRSF1, SRSF2, SRSF7, SRSF9, SSRP1, STAB2, STIM1, STK25, STK4, STRIP1, STX12, STXBP1, SUN2, SUPT5H, SYNE2, SYNPO, SYNRG, TAGLN2, TALDO1, TBC1D1, TBXA2R, TCEA1, TCOF1, TFAP4, TGFB1I1, THRAP3, TJAP1, TJP1, TLN1, TMEM192, TMEM230, TMEM40, TMOD3, TMPO, TMSB4X, TMX1, TNC, TNS1, TNS2, TOMM20, TOP6BL, TP53BP1, TPD52L2, TPI1, TPMT, TRAFD1, TRAPPC12, TRIM28, TRIR, TUBB1, TXLNA, U2AF2, UBXN7, UFD1, USF1, USP14, USP24, USP8, VASP, VCL, VCPIP1, VIM, VPS13C, VSIR, WASHC2A, WDR44, WDR77, WIPF1, YBX3, YTHDC1, YWHAZ, ZC3H13, ZC3H18, ZC3HAV1, ZNF740, ZRANB2, ZRSR2, ZYX

Column: 42003_2022_4400_MOESM5_ESM.xlsx-a_phospho_ID-Mapped_Genes
Caption: Uniquely in the red pulp of human spleen CD8a lines these sinuses, termed littoral cells**3**  Supplementary Data 3
Genes (26): ACTG1, ALDOA, ANP32A, ARHGEF7, ARPP19, CAMK2A, CDK11A, CNTNAP4, DYRK1B, EIF3C, GRK6, GSK3B, HCK, LILRB2, LMNB2, MAP2K6, PARVA, PDPK1, PRKAA2, RBMX, RPLP1, RPS27L, SAFB2, STK3, USF2, WASHC2C

Column: 42003_2022_4400_MOESM5_ESM.xlsx-b_Phospho_Quantiation-Gene
Caption: Uniquely in the red pulp of human spleen CD8a lines these sinuses, termed littoral cells**3**  Supplementary Data 3
Genes (461): AAAS, AAK1, ABI1, ABLIM2, ACIN1, ACKR3, ACLY, ACSS2, ACTB, ADD1, ADGRE5, ADGRL2, ADNP, AFAP1L2, AGAP2, AHNAK, AIF1, AKAP11, AKAP12, AMPD2, ANKS1A, ANP32D, AP2M1, AP3B1, APBB1IP, APOBR, ARAP3, ARHGAP1, ARHGAP15, ARHGAP17, ARHGAP24, ARHGAP25, ARHGEF18, ARHGEF2, ARHGEF26, ARHGEF6, ARID1A, ARL6IP4, ASAP1, ASH2L, BAD, BCLAF1, BIN1, BIN2, C5AR1, CAMK2D, CAMK2G, CANX, CARHSP1, CAV1, CAVIN1, CAVIN2, CBX3, CCDC86, CCM2, CCNY, CDC42EP1, CDC42EP4, CDK11B, CDK12, CDK7, CDKN2AIP, CHCHD3, CHD4, CHMP2B, CLTC, CNN3, CNOT12, CSNK1D, CSRP1, CTNNA1, CTNNB1, CTNND1, CTPS1, CTTN, CTTNBP2NL, CXCR5, CYBA, DAAM2, DAG1, DAPK2, DBN1, DBNL, DCAF1, DDX17, DDX23, DDX5, DDX54, DENND4C, DKC1, DMD, DMTN, DOCK10, DOCK2, DOCK9, DOK3, DPF2, DPYSL3, DYRK1A, EBAG9, EEF1D, EHD2, EIF2B5, EIF3CL, EIF4B, EIF4ENIF1, EIF4G1, EIF5B, EML3, ENSA, EPB41, EPB41L2, EPB41L3, EPN1, EPPK1, EPRS1, EPS15, ESYT1, ESYT2, EVL, EXOSC9, F11R, FAM169A, FCER1G, FCHO2, FGA, FIP1L1, FKBP15, FLNA, FLNB, FMNL1, FNBP1, FRMD8, FTH1, G3BP1, GAPDH, GFPT1, GIT2, GP1BA, GP1BB, GPSM3, GRK5, GSK3A, GTF2I, H1-4, H3C1, H4C1, HACD3, HDAC7, HDGF, HMGA1, HMGN1, HMGN3, HMGN4, HNRNPA0, HNRNPA2B1, HNRNPA3, HNRNPC, HNRNPD, HNRNPK, HNRNPU, HNRNPUL2, HOMER3, HSP90AA1, HSP90AB1, HSPB1, HSPH1, HTATSF1, HUWE1, IFI16, IL16, IQGAP2, IQSEC1, ITPR1, ITPRID2, IWS1, JPT1, KANK2, KANK3, KCTD12, KIF1B, KLC4, KRI1, KRT8, LARP7, LASP1, LBH, LBR, LCP1, LEO1, LILRB5, LIMA1, LIMCH1, LIMD1, LMNA, LMNB1, LRCH1, LSM14A, LSP1, LTB4R, LYN, LYST, MACF1, MAP1S, MAP2K2, MAP2K3, MAP3K7, MAP3K8, MAP4, MARCKS, MARCKSL1, MATR3, MCM2, MEF2C, MINDY1, MS4A1, MSN, MTFR1L, MTMR12, MVP, MYH11, MYH9, MYL12B, MYLK, MYO1F, MYO9B, NACA, NADK, NAGK, NDRG1, NDRG2, NES, NEXN, NFATC2, NOLC1, NONO, NOP56, NOP58, NPM1, NR3C2, NRDC, NSFL1C, NUCKS1, NUCLEOLIN, NUMA1, OSBP, OSTF1, PAK2, PALLD, PALM2AKAP2, PARVB, PBDC1, PCBP1, PCNP, PCYT1A, PDAP1, PDCD4, PDHA1, PDLIM2, PDLIM4, PDLIM7, PDPK1, PDS5B, PEA15, PEBP1, PFDN4, PFKFB2, PGM1, PGM2, PGM5, PGRMC2, PHF2, PIEZO1, PITPNM3, PKN1, PLEKHA2, PLEKHF2, PLEKHO2, PLPBP, PLXNC1, PML, PNISR, PNN, PPBP, PPFIBP1, PPIG, PPP1R12A, PPP1R14A, PPP1R18, PPP1R3D, PPP2R5D, PRAM1, PRKAA1, PRKACA, PRKAR1A, PRKAR2A, PRKCA, PRKCB, PRKCD, PRKCH, PRKRA, PRP4K, PRPSAP2, PTGES3, PTK2B, PTPN1, PTPN12, PTPRC, PTPRCAP, PUM2, PURA, PUS1, PXN, QSOX2, RAB7A, RABGEF1, RALGPS2, RALY, RASAL3, RASIP1, RASSF2, RAVER1, RBBP6, RBM10, RBM14, RBM15, RBM39, RBM5, RBMXL1, RCSD1, RELCH, REPS1, RERE, RGS14, RGS19, RIPOR2, RMDN3, RNF20, ROCK1, ROCK2, RPL19, RPLP0, RPLP2, RPS27, RPS3, RSF1, RSL1D1, RSRC2, RTN1, RTN4, SAFB, SAMHD1, SAMSN1, SARNP, SCAMP2, SEC22B, SEPTIN4, SF3A1, SGPP1, SH3BP4, SH3GL1, SH3KBP1, SHANK3, SIPA1L1, SKIC2, SLC2A1, SLC9A1, SLK, SLTM, SMARCC2, SMTN, SNTB2, SNX2, SON, SORBS2, SP100, SPN, SPTAN1, SPTB, SPTBN1, SRRM1, SRRM2, SRRT, SRSF1, SRSF2, SRSF7, SRSF9, SSRP1, STAB2, STIM1, STK25, STK4, STRIP1, STX12, STXBP1, SUN2, SUPT5H, SYNE2, SYNPO, SYNRG, TAGLN2, TALDO1, TBC1D1, TBXA2R, TCEA1, TCOF1, TFAP4, TGFB1I1, THRAP3, TJAP1, TJP1, TLN1, TMEM192, TMEM230, TMEM40, TMOD3, TMPO, TMSB4X, TMX1, TNC, TNS1, TNS2, TOMM20, TOP6BL, TP53BP1, TPD52L2, TPI1, TPMT, TRAFD1, TRAPPC12, TRIM28, TRIR, TUBB1, TXLNA, U2AF2, UBXN7, UFD1, USF1, USP14, USP24, USP8, VASP, VCL, VCPIP1, VIM, VPS13C, VSIR, WASHC2A, WDR44, WDR77, WIPF1, YBX3, YTHDC1, YWHAZ, ZC3H13, ZC3H18, ZC3HAV1, ZNF740, ZRANB2, ZRSR2, ZYX

Column: 42003_2022_4400_MOESM4_ESM.xlsx-a_ID_in_Exp_A-Gene
Caption: level input of the enriched phosphopeptides with and without EGF treatment (Fig. 5c) and **2**  Supplementary Data 2
Genes (620): ABI1, ABLIM3, ACIN1, ACLY, ACSS2, ACTL6A, ACTN4, ACTR10, ADAM9, ADD1, ADD3, AFAP1, AFDN, AFF4, AGFG1, AHNAK, AHNAK2, AKAP12, AKAP17A, AKT1S1, ANKRD54, ANLN, ANXA2, API5, APIP, ARFGAP1, ARGLU1, ARHGAP1, ARHGAP31, ARHGEF10, ARHGEF17, ARHGEF2, ARHGEF7, ARL6IP4, ATL1, ATN1, ATXN2L, BABAM1, BAD, BAG3, BAIAP2, BAIAP2L1, BASP1, BCKDK, BCL2L13, BCL9L, BCLAF1, BICD2, BIN1, BUD13, C1orf35, CAD, CAMSAP2, CANX, CAP2, CARHSP1, CARMIL1, CASKIN2, CAV1, CAVIN1, CAVIN2, CCDC86, CCDC9B, CCM2, CCNK, CCNL1, CD2BP2, CD44, CDC23, CDC42EP3, CDC42EP4, CDK11B, CDK12, CDK16, CDK17, CDK18, CDK7, CDK9, CDKN1B, CDR2, CEBPD, CENPB, CEP170, CEP170B, CHAF1B, CHAMP1, CHD1, CHD3, CHD4, CHMP2B, CHRAC1, CIC, CLASP1, CLN6, CNOT12, CNOT2, COBLL1, COL17A1, COPB2, CPSF7, CRELD2, CRKL, CSNK1E, CSRP1, CSTF3, CTNNA2, CTNNB1, CTNND1, CTPS1, CTTN, CTTNBP2NL, DAP, DBN1, DBNL, DCP1A, DDA1, DDB2, DDX17, DDX21, DDX23, DDX54, DENND4C, DENR, DHX8, DKC1, DLG5, DNAJB2, DNAJC2, DNMBP, DOCK5, DOCK7, DPYSL2, DPYSL3, DSG2, DSP, DTD1, DYNC1LI2, EEF1D, EEF2, EGFR, EI24, EIF3CL, EIF3G, EIF4B, EIF4EBP1, EIF4ENIF1, EIF4G1, EIF4G3, EIF5B, EML3, EML4, EMSY, ENSA, EPB41, EPRS1, EPS15, EPS8, EPS8L2, ERBIN, ERC1, ERCC5, ESF1, F5, FAM167A, FAM53C, FARP1, FIP1L1, FKBP15, FKBP5, FLNA, FLNB, FLNC, FMNL2, FNBP4, FNDC3A, FOXC2, FOXK1, FOXK2, FOXO1, FOXO3, FRYL, FTH1, FUBP1, G3BP1, GAPDH, GATAD2B, GFPT1, GIGYF2, GLCCI1, GMPS, GPATCH8, GSK3A, GSK3B, GTF2F1, GTF2I, H1-10, H2AX, HDGF, HDGFL2, HDLBP, HECTD1, HMGA1, HMGN1, HMGN3, HNRNPA2B1, HNRNPA3, HNRNPC, HNRNPD, HNRNPH1, HNRNPK, HNRNPU, HNRNPUL2, HP1BP3, HPS5, HSP90AA1, HSP90AB1, HSPA4, HSPB1, HSPD1, HSPH1, HTATSF1, IFI16, IFT54, IGF2BP3, INO80B, IQGAP3, IRF2BP2, IRS1, IRS2, ITGA5, ITGB4, ITPR3, ITSN1, IWS1, JPT1, KANK1, KANK2, KCTD3, KIAA1671, KIF4A, KLC2, KLC4, KRT14, KRT17, KRT18, KRT5, KRT6A, KRT7, KRT8, KTN1, LARP1, LARP4B, LASP1, LIMA1, LIMCH1, LMNA, LMNB1, LMNB2, LMO7, LPIN1, LRRC47, LSM14A, LUZP1, MACF1, MAP1B, MAP1S, MAP2, MAP2K2, MAP3K2, MAP3K20, MAP3K7, MAP4, MAP4K4, MAP4K5, MAP7D1, MAPK1, MAPK14, MAPK3, MAPKAP1, MARCKS, MARCKSL1, MARK2, MATR3, MCM2, MCM4, MCMBP, MED1, MEF2D, MEPCE, MFF, MIA2, MICAL3, MINK1, MLLT1, MON2, MPHOSPH8, MPRIP, MT2A, MTDH, MXRA7, MYEF2, MYH9, MYL12B, MZT2B, NAA10, NADK, NANS, NAV1, NCAM2, NCAPH2, NCK1, NCOA5, NCOR1, NCOR2, NDRG1, NEK1, NEXN, NF2, NFIC, NHERF1, NIBAN2, NIPBL, NKTR, NOLC1, NOP56, NOP58, NPM1, NRDC, NUCKS1, NUCLEOLIN, NUF2, NUFIP2, NUMA1, NUMB, NUMBL, NUP133, NUP153, NUP155, NUP93, NUP98, OSBPL3, OSTM1, OXR1, OXSR1, PABIR1, PABIR2, PAGR1, PAK4, PALLD, PALM2AKAP2, PARD3, PARN, PARVA, PATL1, PAXX, PCBP1, PCM1, PCYT1A, PDCD4, PDHA1, PDLIM2, PDLIM4, PDLIM5, PDPK1, PDS5B, PEA15, PEAK1, PEBP1, PEG10, PFKFB2, PGK1, PGM1, PGM2, PGRMC1, PHC3, PHLDB1, PHLDB2, PHRF1, PI4KA, PI4KB, PIK3C2A, PIKFYVE, PKM, PKP2, PKP3, PLEC, PLEKHA2, PLEKHA6, PML, PNISR, PNPLA2, POLD3, POLR2A, PPFIBP1, PPHLN1, PPIG, PPP1R12A, PPP1R12C, PPP1R18, PPP1R9B, PPP2R5D, PPP6R2, PRKAA1, PRKAR1A, PRKAR2A, PRKCA, PRKCD, PROSER2, PRP4K, PRPF38A, PRPF38B, PSMA3, PTBP1, PTDSS1, PTDSS2, PTK2B, PTMS, PTPN14, PUM1, PUM2, PURB, PWP1, PXN, RAB11FIP1, RAB11FIP5, RAF1, RALBP1, RALGAPA1, RALY, RASSF8, RAVER1, RBBP6, RBM10, RBM14, RBM15, RBM15B, RBM26, RBM27, RBM39, RBM8A, RBMX, RBMX2, RCC1, RCHY1, RECQL4, REPS1, RMDN3, RNF25, RNPEP, RNPS1, RPL23A, RPL30, RPL4, RPRD1B, RPRD2, RPS2, RPS27, RPS3, RPS6, RPS6KA1, RSL1D1, RSRC2, RTKN, RTN1, S100A11, SACK1H, SAFB, SAV1, SCAF8, SCRIB, SEC16A, SEC22B, SEC62, SEMA4B, SEPTIN10, SEPTIN9, SET, SF3B1, SFSWAP, SGPP1, SGTA, SH3BP2, SH3BP4, SH3GL1, SH3KBP1, SHC1, SIPA1L3, SKIC2, SLC26A2, SLC38A1, SLC9A1, SLTM, SLU7, SMARCA4, SMARCA5, SMARCC1, SMARCC2, SMC4, SNIP1, SNRNP70, SNTB2, SNX29, SON, SORBS3, SOWAHC, SPATA18, SPECC1L, SPEN, SPTBN1, SQSTM1, SRGAP1, SRGAP2, SRRM1, SRRM2, SRRT, SRSF1, SRSF11, SRSF2, SRSF3, SRSF4, SRSF6, SRSF9, SSB, STARD13, STAT3, STK10, STK11IP, STMN1, STRIP1, STUB1, STX12, SUPT5H, SURF6, SVIL, SYAP1, SYMPK, SYNJ1, SYNPO, SYNRG, TAOK1, TASOR, TASOR2, TBC1D1, TBC1D4, TBC1D5, TBC1D9B, TCEA1, TCEAL1, TCOF1, TEAD3, TGFB1I1, THOC1, THRAP3, TJAP1, TJP1, TJP2, TLN1, TMPO, TMX1, TNC, TNS1, TNS2, TNS3, TNS4, TOM1L1, TOR1AIP1, TP53BP1, TPD52L2, TPR, TRA2B, TRAFD1, TRAM1, TRIM28, TRIP10, TSC2, TSC22D4, TUBA1B, U2AF2, UBA1, UBAP2L, UBE2J1, UBR4, UBR5, UPF1, USP24, USP36, USP39, USP8, VASP, VCL, VIM, VIRMA, WAC, WBP4, WDR26, WDR43, WDR44, WDR77, WIPI2, WNK1, WRNIP1, YAP1, YBX1, YTHDC1, ZBTB16, ZC3H13, ZC3H18, ZC3HC1, ZFP36L1, ZFP36L2, ZMYND8, ZNF148, ZNF318, ZNF395, ZNF548, ZNF638, ZNF740, ZRANB2, ZSWIM8, ZYX

Column: 42003_2022_4400_MOESM4_ESM.xlsx-a_ID_in_Exp_A-Mapped_Genes
Caption: level input of the enriched phosphopeptides with and without EGF treatment (Fig. 5c) and **2**  Supplementary Data 2
Genes (20): ARAF, ARHGAP12, ARHGEF6, ARPP19, CDK11A, CTNNA1, EIF3C, GSK3A, HNRNPH2, KRT16, LMNB2, MAP2K1, MZT2A, PDHA2, PDPK1, RBMXL1, SAFB2, THRAP3, TRA2A, ZFP36L2

Column: 42003_2022_4400_MOESM4_ESM.xlsx-b_ID_in_Exp_B-Gene
Caption: level input of the enriched phosphopeptides with and without EGF treatment (Fig. 5c) and **2**  Supplementary Data 2
Genes (533): ABI1, ABLIM3, ACD, ACIN1, ACLY, ACSS2, ACTL6A, ACTR10, ADAM9, ADD1, ADD3, AFAP1, AFF4, AGFG1, AHNAK, AHNAK2, AKAP12, AKAP17A, AKT1, AKT1S1, ALG3, ALKBH5, ANKRD54, ANKS1A, ANLN, AP3B1, API5, APIP, ARFGEF2, ARGLU1, ARHGAP1, ARHGAP35, ARHGEF10, ARHGEF17, ARHGEF18, ARHGEF2, ARHGEF7, ARPP19, ASAP1, ATL1, ATXN2L, BABAM1, BAD, BAG3, BAIAP2, BASP1, BCKDK, BCL9L, BCLAF1, BICD2, BIN1, BRD3, C1orf35, C2CD5, CAD, CANX, CARHSP1, CARMIL1, CAV1, CAVIN1, CAVIN2, CBX3, CCDC137, CCDC86, CCNK, CCNL1, CCNY, CD2BP2, CD44, CDK11B, CDK12, CDK16, CDK17, CDK7, CDKN1B, CEP170, CEP170B, CHAF1B, CHAMP1, CHD1, CHRAC1, CLASP1, CLIP1, CLN6, CNOT12, CNOT2, COPB2, CSNK1E, CSRP1, CTNNA2, CTNNB1, CTNND1, CTPS1, CTTN, DBN1, DDA1, DDB2, DDX23, DDX54, DENND4C, DHX9, DKC1, DLG5, DNAJB2, DNAJC17, DNAJC2, DOCK5, DOCK7, DSP, DYNC1LI2, DYRK1A, EBAG9, EEF1D, EEF2, EFHD2, EGFR, EI24, EIF2A, EIF3CL, EIF3G, EIF4B, EIF4EBP1, EIF4ENIF1, EIF4G1, EIF4G3, EML3, EML4, ENSA, EPB41L1, EPRS1, EPS8L2, ERBIN, ERC1, ERCC5, FAM53C, FARP1, FBXO42, FIP1L1, FKBP5, FLNA, FLNB, FLNC, FNBP4, FNDC3A, FOXC2, FOXK1, FOXO1, FOXO3, FRYL, FTH1, G3BP1, GAPDH, GATAD2B, GFPT1, GIGYF2, GPATCH8, GSK3A, GSK3B, GTF2F2, GTF2I, H2AX, HDGF, HDLBP, HECTD1, HMGA2, HMOX1, HNRNPA1, HNRNPA2B1, HNRNPA3, HNRNPC, HNRNPD, HNRNPH1, HNRNPK, HNRNPU, HNRNPUL2, HSP90AA1, HSP90AB1, HSPA4, HSPB1, HSPD1, HSPH1, HTATSF1, IFI16, ILF3, INTS13, IQGAP3, IRF2BP2, IRS1, IRS2, ITGB4, ITPR3, IWS1, JPT1, KANK2, KIAA1671, KIF4A, KLC2, KRT14, KRT17, KRT18, KRT5, KRT6A, KRT7, KRT8, KTN1, LARP1, LARP4B, LASP1, LBR, LIMA1, LIMCH1, LMNA, LMNB1, LMO7, LPIN1, LRRC47, LRRFIP2, LSM14A, MAP1B, MAP1S, MAP2, MAP2K2, MAP3K2, MAP3K20, MAP4, MAP4K4, MAP4K5, MAP7D1, MAPK1, MAPK14, MAPK3, MARCKS, MARCKSL1, MARK2, MARK3, MATR3, MCM2, MED1, MEF2D, MEPCE, MFF, MIA2, MICAL3, MICALL1, MLLT1, MON2, MPHOSPH8, MPRIP, MT2A, MTDH, MTFR1L, MYH9, MYL12B, MYO1C, MYO9B, MZT2B, NACA, NANS, NAV1, NAV2, NCK1, NCOA3, NCOR2, NDRG1, NEXN, NF2, NFIC, NHERF1, NIBAN2, NOLC1, NOP56, NOP58, NPM1, NRBP1, NUCKS1, NUCLEOLIN, NUFIP2, NUMA1, NUMB, NUP107, NUP155, NUP50, NUP93, OSBPL3, OSTM1, OXSR1, PABIR1, PAK2, PAK4, PALLD, PALM2AKAP2, PARD3, PARN, PARVA, PATL1, PAXX, PBDC1, PCBP1, PCM1, PCYT1A, PDCD4, PDHA1, PDLIM4, PDLIM5, PDPK1, PDS5B, PEA15, PEBP1, PFKP, PGM1, PGM2, PGM3, PGRMC1, PHLDB1, PHLDB2, PIEZO1, PKP2, PKP3, PLCG1, PLEC, PLEKHA2, PLEKHA6, PML, PNISR, PNN, POLD3, POLR2A, PPA2, PPAN, PPFIBP1, PPHLN1, PPIG, PPIP5K2, PPP1R12A, PPP1R18, PPP6R2, PRKAA1, PRKACA, PRKAR1A, PRKAR2A, PRKCD, PRKD1, PROSER2, PRP4K, PRPF38A, PRPF38B, PRPSAP2, PRR5L, PRRC2A, PRRC2B, PSIP1, PSMA3, PTBP1, PTDSS1, PTK2B, PTPN12, PTPN14, PUM2, PURB, PWP1, PXN, RAB11FIP5, RABGEF1, RAF1, RALBP1, RALY, RANBP9, RAPGEF6, RAVER1, RBBP6, RBM10, RBM14, RBM15, RBM26, RBM39, RBM8A, RBMX, RBMX2, RCC1, RCHY1, REPS1, RERE, RIN1, RMDN3, RNF25, RNPEP, RNPS1, RPL23A, RPL30, RPL37, RPL4, RPS17, RPS2, RPS3, RPS6, RPS6KA1, RRBP1, RSF1, RSL1D1, RSRC2, RTKN, RTN1, S100A11, SACK1H, SAFB, SCAMP3, SCRIB, SEC16A, SEC22B, SEC62, SEMA4B, SEPTIN10, SEPTIN9, SET, SFSWAP, SGPP1, SGTA, SH3BP4, SH3BP5L, SH3GL1, SH3KBP1, SHC1, SKIC2, SLC9A1, SLK, SLTM, SLU7, SMARCA5, SMARCC1, SMARCC2, SNIP1, SNTB2, SNX29, SON, SORBS3, SPAG9, SPATA18, SPECC1L, SPTBN1, SQSTM1, SRGAP1, SRRM1, SRRM2, SRRT, SRSF1, SRSF11, SRSF2, SRSF3, SRSF4, SRSF6, SRSF9, SSB, SSR1, SSR3, STARD13, STAT3, STK10, STMN1, STRIP1, STUB1, SUPT5H, SURF6, SVIL, SYAP1, SYNPO, SYNRG, SZRD1, TASOR, TBC1D1, TBC1D4, TBC1D5, TBC1D9B, TCEA1, TCEAL1, TCOF1, TERF2IP, TGFB1I1, THOC1, THRAP3, TJP1, TJP2, TMPO, TNIP1, TNS2, TNS3, TOB1, TP53BP1, TPD52L2, TPI1, TPR, TRA2B, TRAFD1, TRAM1, TRIM28, TRIP10, TRIP12, TRIP6, TRPS1, TSC2, TTC7A, TXLNA, U2AF2, UBAP2L, UBR4, UBR5, UBXN7, USP39, USP8, VCL, VIM, VIRMA, VPS4B, WAC, WASHC2A, WDHD1, WDR26, WDR44, WRNIP1, WTAP, YAP1, YBX1, YTHDC1, ZC3H13, ZC3H18, ZC3HAV1, ZC3HC1, ZFP36L1, ZNF148, ZNF185, ZNF548, ZNF638, ZNF740, ZYX

Column: 42003_2022_4400_MOESM4_ESM.xlsx-b_ID_in_Exp_B-Mapped_Genes
Caption: level input of the enriched phosphopeptides with and without EGF treatment (Fig. 5c) and **2**  Supplementary Data 2
Genes (24): ARAF, ARHGEF6, ARPP19, CDK11A, CLIP2, CTNNA1, DYRK1B, EIF3C, GSK3A, HNRNPH2, KRT16, LMNB2, MAP2K1, MZT2A, PDHA2, PDPK1, PLIN5, RBMXL1, SAFB2, SIK1, THRAP3, TRA2A, WASHC2C, ZFP36L2

Column: 42003_2022_4400_MOESM4_ESM.xlsx-c_Quantitation_result-Gene
Caption: level input of the enriched phosphopeptides with and without EGF treatment (Fig. 5c) and **2**  Supplementary Data 2
Genes (222): ABLIM3, ACIN1, ACSS2, ACTR10, ADAM9, AHNAK, AHNAK2, AKAP17A, ANKRD54, API5, APIP, ARGLU1, ARHGAP1, ARHGEF10, ARHGEF17, ATXN2L, BABAM1, BASP1, BCLAF1, BICD2, BIN1, C1orf35, CAD, CANX, CARHSP1, CCDC86, CCNK, CCNL1, CD44, CDK11B, CDK12, CDK7, CDKN1B, CEP170, CEP170B, CHAMP1, CHD1, CNOT12, CNOT2, CSNK1E, CTNNB1, CTPS1, CTTN, DBN1, DDB2, DDX23, DDX54, DKC1, DNAJB2, DNAJC2, DSP, EEF2, EGFR, EIF3CL, EIF4B, EIF4ENIF1, EIF4G1, EIF4G3, ENSA, FAM53C, FARP1, FIP1L1, FLNB, FTH1, G3BP1, GATAD2B, GFPT1, GPATCH8, GSK3B, GTF2I, H2AX, HDGF, HDLBP, HNRNPC, HNRNPD, HSP90AA1, HSP90AB1, HSPA4, HSPB1, HSPD1, HSPH1, IRF2BP2, IRS2, ITPR3, JPT1, KRT17, KRT5, KRT6A, KRT8, LARP1, LIMA1, LMNA, LMNB1, LMO7, LPIN1, LRRC47, LSM14A, MAP1S, MAP2K2, MAP4, MAP4K4, MARK2, MCM2, MED1, MEF2D, MEPCE, MLLT1, MPHOSPH8, MTDH, MYH9, MZT2B, NANS, NAV1, NEXN, NFIC, NOLC1, NOP56, NOP58, NUCKS1, NUCLEOLIN, PALLD, PARN, PARVA, PATL1, PAXX, PCM1, PDHA1, PDPK1, PDS5B, PEA15, PEBP1, PHLDB1, PHLDB2, PKP3, PLEC, PLEKHA6, PML, PNISR, POLD3, PPFIBP1, PPHLN1, PPIG, PPP1R18, PRP4K, PRPF38A, PTDSS1, RAF1, RALBP1, RALY, RAVER1, RBBP6, RBM10, RBM14, RBM15, RBM39, RBM8A, RBMX, RBMX2, RCC1, RCHY1, RNF25, RNPS1, RPL23A, RPL30, RPL4, RPS2, RPS6, RSRC2, RTKN, S100A11, SACK1H, SAFB, SEC62, SET, SFSWAP, SGPP1, SGTA, SHC1, SKIC2, SLC9A1, SLTM, SLU7, SMARCA5, SMARCC1, SNIP1, SNX29, SON, SORBS3, SPATA18, SPTBN1, SRRM1, SRRM2, SRRT, SRSF1, SRSF2, SRSF3, SRSF6, SRSF9, STRIP1, STUB1, SURF6, SYAP1, TBC1D9B, TCOF1, THRAP3, TJP2, TP53BP1, TRA2B, TRAFD1, U2AF2, UBR5, VIM, VIRMA, WDR26, WRNIP1, YTHDC1, ZC3H13, ZC3H18, ZC3HC1, ZNF548, ZNF638, ZNF740
